Paper: PMC12054253 (part 2 of 3)
Source: Rummagene, which extracts columns of genes from supplementary tables. Genes are given as human symbols even where the study used another organism, and not in the table's order.

Column: Table4.xlsx-siRBM39_vs_siNT-alias
Genes (2331): A4GALT, AAMDC, AARSD1, ABAT, ABCA5, ABCA8, ABCB8, ABCB9, ABCC1, ABCC10, ABCC3, ABCC5, ABHD11, ABHD12, ABHD14A, ABHD3, ABI1, ABI2, ABL2, ABLIM1, ACACA, ACAD8, ACADM, ACER3, ACOT2, ACOT8, ACOX1, ACP1, ACSL4, ACSS2, ACTR1B, ACY1, ADAM15, ADAMTS12, ADAMTSL4, ADAR, ADARB1, ADAT1, ADD1, ADD3, ADGRL1, ADK, ADNP, ADPRM, ADSL, AEBP2, AFDN, AFG3L2, AFMID, AFP, AFTPH, AGA, AGAP3, AGFG1, AGFG2, AGK, AGPS, AGTPBP1, AGTRAP, AHDC1, AIG1, AIP, AIRIM, AK2, AKAP12, AKAP8L, ALAS1, ALDH3A1, ALDH3A2, ALDH7A1, ALG8, ALG9, ALKBH1, ALKBH2, ALKBH3, ALKBH8, ALS2, AMD1, AMDHD1, AMIGO2, AMMECR1L, AMPD2, AMPH, ANAPC13, ANGEL2, ANKFY1, ANKLE2, ANKRD10, ANKRD11, ANKRD12, ANKRD13B, ANKRD16, ANKRD27, ANKRD28, ANKRD44, ANKS3, ANKS6, ANLN, ANO10, ANTKMT, ANXA2, ANXA8, AOPEP, AP1G2, AP1S2, AP2B1, AP2M1, AP4E1, APAF1, APBB1, APBB2, API5, APLP1, APOBEC3B, APOBEC3F, APOBEC3G, APOL1, APOL2, APOL3, APPBP2, APPL1, APTX, ARFGAP2, ARGLU1, ARHGAP12, ARHGAP17, ARHGAP19, ARHGAP23, ARHGAP28, ARHGEF10, ARHGEF17, ARHGEF18, ARHGEF3, ARHGEF9, ARID4B, ARIH2, ARL13B, ARL16, ARL6, ARL6IP4, ARMC10, ARMC6, ARMC7, ARMC8, ARMCX5, ARMCX6, ARMH3, ARPP19, ARRDC2, ARSD, ARSG, ARSL, ARX, ASAH2, ASAH2B, ASAP2, ASB9, ASCC2, ASIP, ASPH, ASPRV1, ASXL1, ATAT1, ATF6B, ATF7, ATG10, ATG4D, ATG5, ATG7, ATL3, ATMIN, ATOH8, ATOSA, ATP10A, ATP10D, ATP11A, ATP11C, ATP2A2, ATP2B1, ATP2C1, ATP5IF1, ATP6V0B, ATP6V1H, ATP7A, ATP8B3, ATP9B, ATPAF1, ATPSCKMT, ATR, ATRN, ATRX, ATXN2, ATXN2L, ATXN7L1, ATXN7L2, ATXN7L3, AURKB, B3GALNT1, B3GALNT2, B4GALT3, BABAM1, BACC1, BACH1, BACH2, BAG4, BAG6, BANP, BARD1, BAZ1A, BAZ2B, BBIP1, BBS1, BBS7, BCAM, BCAS2, BCCIP, BCL2L13, BCL2L2, BCL7B, BDH2, BDP1, BECN1, BICD1, BLOC1S5, BLZF1, BMAL2, BMPER, BOD1, BOLA3, BORA, BPNT2, BPTF, BRAP, BRCC3, BRF1, BRI3BP, BROX, BRPF3, BSCL2, BSDC1, BTBD3, BTBD7, BTD, BTF3L4, BTN2A2, BTN3A2, C12orf75, C12orf76, C19orf25, C1QTNF1, C1RL, C1orf159, C1orf50, C2CD3, C2orf68, C4B, C5orf24, C5orf63, C6orf132, C8orf58, CAAP1, CACNA2D1, CAD, CALU, CAMK1, CAMK2D, CAMSAP2, CAMTA1, CAMTA2, CAP2, CAPG, CAPRIN1, CARD16, CARF, CARNMT1, CASK, CASP10, CASP2, CASP3, CASP6, CASP9, CAST, CBLL1, CBX2, CBY1, CC2D1A, CC2D2A, CCBE1, CCDC102A, CCDC107, CCDC120, CCDC126, CCDC138, CCDC14, CCDC163, CCDC18, CCDC186, CCDC24, CCDC25, CCDC32, CCDC47, CCDC66, CCDC77, CCDC82, CCDC90B, CCDC97, CCDC9B, CCHCR1, CCM2, CCND3, CCNE1, CCNF, CCNJ, CCNL1, CCNL2, CCNQ, CCNT2, CCNY, CCP110, CCPG1, CCR4, CCSAP, CCSER2, CD24, CD2BP2, CD46, CD58, CD70, CDC123, CDC25A, CDC25B, CDC42SE1, CDC50A, CDC7, CDCA3, CDCA7, CDIP1, CDIPT, CDK11B, CDK17, CDK20, CDK5, CDK5RAP2, CDKL3, CDR2, CDS1, CDV3, CEBPZOS, CEMIP2, CENPA, CENPE, CENPI, CENPO, CENPT, CENPU, CENPX, CEP104, CEP128, CEP170, CEP192, CEP57, CEP57L1, CEP70, CEP76, CEP78, CEP89, CEP95, CERS4, CERT1, CFAP119, CFH, CFL2, CFLAR, CFTR, CGGBP1, CGRRF1, CHD3, CHD4, CHEK1, CHKB, CHM, CHPF2, CHRNB1, CIAO2A, CIBAR1, CIP2A, CIRBP, CKLF, CLASRP, CLCN3, CLCN6, CLDN2, CLDND1, CLINT1, CLIP4, CLMP, CLPTM1L, CLPX, CLSTN1, CMC1, CMTM7, CNN2, CNN3, CNOT10, CNOT2, CNOT4, CNOT6L, CNPY2, CNST, CNTLN, CNTNAP3, CNTNAP3B, COA8, COG5, COL11A2, COL12A1, COL1A1, COL4A5, COL4A6, COMMD2, COMTD1, COP1, COPB1, COPB2, COPS2, COPS7A, COQ4, COQ6, COQ8B, COX10, COX16, CPEB4, CPED1, CPLANE1, CPNE1, CPNE7, CPSF6, CPT1C, CREBRF, CREM, CRK, CROCC, CRTC2, CRYZ, CSDE1, CSNK1E, CSTF3, CTC1, CTDP1, CTDSPL, CTNNBIP1, CTNND1, CTNS, CTU2, CUL2, CUL4A, CUL9, CUTA, CUTC, CWC27, CYB561A3, CYB5A, CYB5R2, CYBC1, CYLD, CYP2S1, CYTH2, DAAM2, DAB2IP, DAPL1, DARS2, DBF4B, DCAF10, DCAF11, DCAKD, DCLRE1B, DCP2, DCTN2, DCUN1D2, DCUN1D4, DDHD1, DDIT3, DDX18, DDX19B, DDX31, DDX42, DDX50, DEAF1, DEDD2, DELE1, DEMA1, DENND10, DENND5B, DEPDC1, DEPDC4, DEPDC5, DERA, DERL1, DERL3, DET1, DFFA, DGCR2, DGCR6, DGLUCY, DHFR, DHRS11, DHX30, DHX35, DHX37, DIDO1, DIP2A, DIS3L2, DISC1, DISP1, DKK2, DKK3, DLD, DLG1, DLGAP5, DMAC2, DMKN, DMTN, DMXL1, DNAJB12, DNAJB6, DNAJC12, DNAJC27, DNASE1L1, DNM2, DNMT1, DOCK1, DOCK10, DOCK11, DOCK4, DOK1, DOT1L, DPH1, DPH3, DPH7, DPM2, DPP8, DPY19L1, DPY19L3, DPY19L4, DRC8, DRC9, DROSHA, DSN1, DST, DTNA, DTNB, DTNBP1, DTYMK, DUS2, DUS3L, DUSP1, DUSP10, DUSP11, DUSP18, DXO, DYSF, E2F6, EAF1, EAF2, EARS2, EBP, EBPL, ECHDC2, ECI2, ECT2, EDIL3, EDRF1, EED, EEF2K, EEF2KMT, EEFSEC, EFCAB14, EFEMP2, EGLN1, EHMT1, EHMT2, EIF1, EIF1AD, EIF2A, EIF2AK2, EIF2AK4, EIF3E, EIF3K, EIF4A2, EIF4B, EIF5, ELF2, ELK1, ELMOD3, ELOVL1, ELP1, ELP2, ELP3, EMC9, EML4, EMP3, EMSY, ENAH, ENG, ENGASE, ENKD1, ENSA, ENTPD5, ENTPD6, ENTREP3, EOLA2, EPB41L4A, EPB41L5, EPG5, EPS15L1, ERBB3, ERBIN, ERC1, ERCC2, ERCC5, ERCC6, ERCC8, ERGIC2, ERI2, ERLEC1, ERMARD, ERMP1, ERP29, ERRFI1, ERV3-1, ESS2, ESYT1, ETFDH, ETNK2, ETS2, ETV1, ETV5, EXD2, EXO1, EXO5, EXOC6, EXOSC3, EXOSC8, EXOSC9, EXTL2, EYA3, F10, F3, FAABTP, FAAH, FABP3, FAHD2A, FAM120AOS, FAM120C, FAM131A, FAM13B, FAM149B1, FAM161A, FAM171A1, FAM177A1, FAM219A, FAM228B, FAM234A, FAM24B, FAM81A, FAM91A1, FAN1, FANCC, FANCD2, FANCG, FANCL, FAP, FASTKD1, FASTKD4, FBF1, FBLN1, FBXO28, FBXO3, FBXO38, FBXO4, FBXO5, FBXW5, FCHO1, FCHSD1, FDPS, FER, FERMT2, FEZ2, FGF1, FGF5, FGFR1, FGFR1OP2, FGG, FHL1, FHL2, FHL5, FIBP, FIG4, FIGNL1, FIRRM, FIS1, FIZ1, FKBP1B, FKBP7, FKBP9, FLOT1, FLOT2, FLRT3, FLT3LG, FLVCR1, FMN1, FMN2, FMR1, FN1, FNBP1L, FNDC3B, FNTB, FOCAD, FOXD1, FOXK1, FOXK2, FOXN3, FPGS, FRAS1, FRMD5, FRYL, FSD1L, FUT1, FXR1, FYRD1, FYTTD1, FZD6, FZR1, G3BP1, GABPB1, GADD45A, GALE, GALK1, GALNT10, GANAB, GART, GATAD2A, GATB, GATD3, GBP3, GCAT, GCFC2, GCOM1, GDAP2, GDPD5, GEMIN8, GEN1, GFPT1, GGA1, GGA3, GGNBP2, GHDC, GINS3, GINS4, GIT2, GJC1, GLB1L, GLCCI1, GLE1, GLIPR2, GLIS3, GLMP, GLRB, GLS, GLT8D1, GLYR1, GMDS, GMIP, GNB5, GOLGA2, GOLM2, GOSR2, GPALPP1, GPATCH4, GPATCH8, GPBP1L1, GPN2, GPR161, GPRC5A, GRB10, GRB7, GREB1L, GRIPAP1, GSAP, GSK3B, GSS, GSTM3, GSTT2B, GTF2H2C_2, GTF2IRD1, GTF2IRD2, GTF3A, GTF3C1, GTPBP2, GUF1, GXYLT1, GYPC, H2AZ2, HAPSTR1, HARS2, HAX1, HBS1L, HDAC1, HDAC6, HDDC2, HDDC3, HDGFL3, HEATR5A, HECTD1, HELZ, HELZ2, HERC2, HERPUD2, HEXD, HGH1, HHAT, HIBCH, HINT2, HIPK3, HLA-DMA, HLA-DPA1, HLA-DPB1, HM13, HMBS, HMCES, HMCN1, HMGCR, HMGCS1, HMGN3, HMMR, HMOX2, HNRNPH1, HNRNPK, HNRNPR, HNRNPU, HNRNPUL1, HOMEZ, HPF1, HPS1, HPS3, HPS4, HPS5, HR, HS2ST1, HSBP1L1, HSDL2, HSPA14, HTATSF1, HUWE1, HYAL3, HYI, IARS1, ICMT, IDH3B, IDS, IFI16, IFIT2, IFIT3, IFNAR2, IFT22, IFT43, IFT56, IFT74, IGF2R, IGSF8, IKBIP, IL11RA, IL17RA, IL17RC, IL17RD, IL20RB, IL32, ILF3, ILK, ILRUN, IMMP1L, IMMT, IMP4, IMPA2, IMPDH1, ING3, INIP, INO80C, INSIG1, INSIG2, INTS13, INTS7, INTS8, IP6K1, IP6K2, IQCB1, IQCK, IRF3, IRS1, ISOC2, IST1, ISYNA1, ITCH, ITGA6, ITGAE, ITGB1BP1, ITGB4, ITPR1, ITSN1, IVD, JADE2, JAG2, JMJD7, JPH2, JPT2, JRK, JUP, KANK1, KANSL1, KAT14, KAT6B, KATNAL1, KATNAL2, KATNIP, KCNAB2, KCNRG, KCTD15, KCTD17, KCTD20, KCTD6, KDM1B, KDM2A, KDM2B, KDM4C, KDM6A, KDM6B, KDSR, KEAP1, KHK, KIAA0586, KIAA0930, KIAA1143, KIAA1191, KIAA1549, KIAA2013, KIF13A, KIF16B, KIF23, KIF2A, KIFC1, KIT, KITLG, KLHDC4, KLHL12, KLHL18, KLHL20, KLHL29, KLHL42, KLHL5, KMT5C, KNSTRN, KRABD4, KRI1, KRR1, L1CAM, L2HGDH, LACTB, LAMA4, LAMP2, LAMP3, LAMTOR2, LAMTOR3, LAMTOR4, LARP1B, LARP6, LAT, LATS1, LCMT1, LCORL, LDAH, LDB1, LENG8, LEPR, LEPROTL1, LETM2, LHPP, LIAS, LIG4, LIMCH1, LIMD1, LIMK2, LIN7B, LIPH, LMBR1L, LMO7, LPAR2, LPCAT2, LPCAT4, LRCH3, LRCH4, LRIF1, LRP1, LRP11, LRP12, LRPPRC, LRRC23, LRRK1, LRSAM1, LSM7, LTA4H, LTAP1, LTBP4, LTBR, LTO1, LY6G5B, LY96, LYPLA1, LYPLAL1, LZIC, LZTS3, MACROD1, MACROH2A1, MADD, MAGI1, MAK16, MAN2B2, MANBA, MANBAL, MANEA, MANEAL, MAP2K5, MAP3K2, MAP3K20, MAP3K7CL, MAP4K2, MAP4K4, MAP9, MAPDA, MAPK12, MAPK3, MAPK7, MAPKAP1, MAPRE3, MAPT, MARCHF1, MARCHF7, MARCHF8, MARF1, MARK2, MARVELD2, MAST1, MAST4, MASTL, MATN2, MAX, MBD1, MBIP, MBNL1, MBOAT2, MBTPS2, MCCC2, MCF2L, MCM3, MCM8, MCPH1, MCRIP1, MCUR1, MDFIC, MDM2, MDP1, MECP2, MED1, MED12, MED13L, MED14, MED15, MED24, MED8, MEGF8, MEIS2, MELK, MELTF, MEMO1, METTL17, METTL25B, METTL2B, METTL5, METTL6, METTL9, MFAP5, MFF, MFSD12, MGAT1, MGME1, MIA2, MICAL1, MICALL1, MICALL2, MICOS10, MIER2, MIF4GD, MIGA1, MIMS1, MINDY1, MINDY3, MINK1, MIPOL1, MISP3, MITD1, MIX23, MKI67, MKNK1, MKRN1, MKS1, MLF1, MLH1, MLLT10, MLLT3, MLPH, MLX, MMD, MMP19, MMP24OS, MMP28, MMS19, MMS22L, MNMIP1, MOB3B, MON1B, MON2, MORC4, MORF4L2, MORN1, MOSPD1, MPDU1, MPDZ, MPHOSPH9, MPI, MPPE1, MPRIP, MPV17, MPZL1, MR1, MRFAP1L1, MRM2, MROH1, MRPL22, MRPL33, MRPL51, MRPL9, MRPS16, MRPS18A, MRPS18C, MRPS25, MRPS27, MRPS33, MRS2, MRTFA, MRTFB, MSI2, MSL1, MSL3, MSMO1, MSRB3, MSTO1, MTAP, MTCH1, MTCL1, MTERF4, MTFP1, MTG1, MTHFD1L, MTHFR, MTHFSD, MTIF3, MTMR10, MTMR14, MTNAP1, MTR, MTRES1, MTREX, MTRR, MTUS1, MTX1, MTX2, MUS81, MVB12B, MXD4, MXRA7, MYCBP2, MYG1, MYH10, MYL6, MYL6B, MYNN, MYO1B, MYO1E, MYO5C, MYO6, MYO9B, MZT2A, N4BP2, NAA25, NAA60, NAA80, NAAA, NAB2, NADSYN1, NAGK, NALCN, NAP1L4, NAPB, NAPRT, NAT14, NAV2, NAXD, NBEA, NBEAL1, NBPF1, NBPF19, NCAM2, NCAPH, NCBP3, NCDN, NCOA7, NCOR1, NCSTN, NDEL1, NDFIP2, NDRG2, NDRG3, NDUFA12, NDUFA2, NDUFA7, NDUFAF1, NDUFAF5, NDUFB10, NDUFS1, NDUFV3, NECAP2, NEDD1, NEDD8-MDP1, NEK1, NEK11, NEK2, NELFE, NEMP1, NENF, NFATC2, NFATC3, NFE2L1, NFIA, NFKB2, NFKBIB, NFRKB, NFX1, NGDN, NHERF1, NHLRC3, NICN1, NIF3L1, NIPA2, NIT1, NKAPD1, NLN, NLRC5, NLRX1, NMD3, NME6, NMRAL1, NMRK1, NMT1, NMT2, NMU, NOL8, NOM1, NONO, NOP56, NOVA1, NPAS1, NPHP1, NPIPA8, NPIPB12, NPRL3, NQO1, NQO2, NRG2, NRP1, NSL1, NSMCE2, NT5C2, NT5C3A, NT5E, NTAN1, NTMT1, NUBP1, NUCB2, NUCKS1, NUDCD1, NUDCD2, NUDT1, NUDT14, NUDT2, NUDT5, NUMB, NUP188, NUP58, NUP62CL, NUSAP1, NUTF2, NVL, OARD1, OBSCN, OCEL1, OCIAD2, OCRL, OGDH, OLA1, OPHN1, OPTN, ORC2, ORC4, ORMDL1, OS9, OSBPL1A, OSBPL2, OSBPL3, OSBPL5, OSBPL8, OSGEP, OSMR, OXCT1, OXR1, P3H1, P4HA2, PABPC4, PACRGL, PAF1, PAFAH1B1, PAK4, PALLD, PAN2, PAQR4, PARD6G, PARL, PARP12, PARP8, PARP9, PARPBP, PATZ1, PAXBP1, PAXX, PBX1, PCBP2, PCED1A, PCED1B, PCGF3, PCK2, PCLAF, PCNP, PCNX4, PCSK7, PCYT1A, PDCD2, PDCD4, PDE6D, PDF, PDK2, PDLIM2, PDLIM5, PDP1, PDS5A, PDSS2, PELI3, PER3, PEX1, PEX19, PFN2, PGBD1, PGGHG, PGGT1B, PGM3, PGS1, PHB1, PHC2, PHC3, PHF1, PHF10, PHF14, PHF19, PHF20, PHF20L1, PHF23, PHF7, PHKA1, PHKA2, PHTF1, PHTF2, PHYKPL, PIAS2, PIERCE1, PIEZO2, PIGC, PIGF, PIGG, PIGK, PIGL, PIGN, PIGO, PIGS, PIGT, PIGU, PIK3R1, PISD, PITPNA, PITPNB, PITPNC1, PKIG, PKP4, PLA2G12A, PLAA, PLAAT3, PLAGL1, PLAT, PLCB4, PLCD3, PLD1, PLD3, PLEKHA1, PLEKHA7, PLEKHA8, PLEKHG5, PLEKHM1, PLEKHS1, PLOD2, PLPP5, PLPPR2, PLRG1, PLSCR1, PLXND1, PMM2, PMS1, PNKD, PNPO, POC5, PODN, POLD2, POLD3, POLDIP3, POLE2, POLK, POLL, POLQ, POLR1G, POLR2D, POLR2J3, POLR3G, POLR3GL, POLR3H, POM121, POMT1, POMT2, PON2, POT1, PPA2, PPARG, PPIE, PPIL3, PPIP5K1, PPIP5K2, PPM1B, PPM1M, PPOX, PPP1R12A, PPP1R18, PPP1R21, PPP1R35, PPP1R7, PPP1R9A, PPP2R2A, PPP2R5B, PPP2R5C, PPP2R5D, PPP2R5E, PPP3CB, PPP3CC, PPP4C, PPP4R2, PPP4R3B, PPP6R3, PPWD1, PRDX5, PREB, PRELID2, PREPL, PRIMPOL, PRKACA, PRKAR1A, PRKCSH, PRKX, PRMT1, PRMT2, PRMT5, PROCA1, PROS1, PRPF18, PRPF40B, PRPF8, PRPSAP1, PRR3, PRRC2A, PRRG1, PRRT1, PRRT3, PRTG, PRUNE1, PRXL2A, PRXL2C, PSAP, PSEN1, PSEN2, PSIP1, PSMA4, PSMB3, PSMC3IP, PSMC4, PSMD11, PSMD12, PSMD9, PSME2, PSME4, PSMG1, PSPC1, PSTK, PTBP2, PTCD2, PTCD3, PTGES3L-AARSD1, PTPA, PTPN13, PTPN21, PTPN23, PTPRQ, PTPRS, PTS, PUM1, PUM2, PUS10, PVR, PXK, PYCR1, PYROXD1, QDPR, QPCTL, QRSL1, QTRT2, R3HCC1L, RAB11FIP1, RAB17, RAB30, RAB31, RAB3IP, RAB6A, RABEPK, RABGGTA, RABL2A, RABL2B, RAC1, RAD1, RAD17, RAD51, RAD51AP1, RAD51D, RAD54B, RAET1G, RALA, RALGPS1, RALY, RANGRF, RAP1GDS1, RAPGEF2, RASA4B, RASL11A, RBBP5, RBBP6, RBBP9, RBIS, RBM12B, RBM19, RBM23, RBM3, RBM39, RBM41, RBMS2, RBMS3, RBMX, RBPMS, RBSN, RCAN1, RCCD1, RCE1, RCOR3, RCSD1, RDM1, RECK, RECQL5, REEP3, REEP4, REEP5, RELA, REPIN1, REXO2, REXO5, RFC2, RFC3, RFX2, RGS12, RGS14, RGS19, RHBDD3, RHBDL2, RHNO1, RHOBTB1, RHOT1, RIGI, RILP, RIMKLB, RIMS1, RIOK2, RIOX2, RIPK2, RIT1, RLIG1, RMC1, RMDN1, RMDN2, RND3, RNF10, RNF114, RNF121, RNF138, RNF146, RNF157, RNF170, RNF185, RNF214, RNF220, RNF6, RNFT1, RNFT2, RNLS, RO60, ROBO1, RPAIN, RPAP2, RPAP3, RPE, RPL22L1, RPL26L1, RPL7L1, RPP30, RPP38, RPRD1B, RPRD2, RPS21, RPS24, RPS6KC1, RPUSD3, RSKR, RSL24D1, RTKN2, RUFY2, RUFY3, RUMY1, RUMY3, RUNX1, RUNX1T1, RUNX2, RWDD2B, S100A13, SAAL1, SAC3D1, SACS, SAMD12, SANBR, SAP30BP, SAP30L, SAT2, SAXO6, SCAF11, SCAF4, SCAMP3, SCARB2, SCFD1, SCLT1, SCNM1, SCOC, SCP2, SCRIB, SCYL2, SDAD1, SDC1, SDCBP, SDF2, SDHA, SDHC, SDR39U1, SEC14L2, SEC16A, SEC22A, SEC23IP, SEC24A, SEC62, SECISBP2, SECISBP2L, SEL1L3, SELENBP1, SEMA3F, SEMA4F, SENP2, SENP5, SENP6, SENP7, SENP8, SEPTIN10, SEPTIN11, SEPTIN9, SERAC1, SERPINB1, SERTAD4, SETD2, SETD4, SETD6, SETD9, SETDB1, SEZ6L2, SFPQ, SGCE, SGSM2, SGSM3, SH2D3A, SH2D5, SH3GLB1, SH3GLB2, SH3TC1, SHARPIN, SHC1, SHF, SHISA5, SHKBP1, SHLD1, SHMT2, SHQ1, SIGIRR, SIM2, SIPA1L2, SIRAL2, SIRT5, SKA2, SKA3, SKP2, SLC10A7, SLC11A2, SLC12A4, SLC16A1, SLC1A3, SLC22A5, SLC25A11, SLC25A14, SLC25A25, SLC25A26, SLC25A27, SLC25A28, SLC25A37, SLC25A39, SLC25A51, SLC26A6, SLC27A1, SLC29A2, SLC2A10, SLC30A6, SLC30A7, SLC30A9, SLC33A1, SLC35A2, SLC35B1, SLC35B3, SLC35B4, SLC35D2, SLC35E2B, SLC35F5, SLC35G1, SLC38A9, SLC39A11, SLC39A7, SLC41A3, SLC44A2, SLC45A4, SLC47A1, SLC52A2, SLC52A3, SLC66A1, SLC67A2, SLC6A6, SLC7A6, SLC9A5, SLC9D1, SLK, SMAD5, SMC4, SMG7, SMIM13, SMIM14, SMIM19, SMIM24, SMIM29, SMIM30, SMIM7, SMPD1, SMPD4, SMPDL3A, SMUG1, SMYD2, SNAP25, SNAPC3, SNAPIN, SNF8, SNRNP70, SNRPB, SNX13, SNX14, SNX16, SNX19, SNX21, SNX24, SNX25, SNX6, SOD2, SON, SORBS2, SOS2, SP100, SP110, SP140L, SP2, SPA17, SPAG4, SPAG5, SPATA7, SPECC1L, SPEG, SPICE1, SPIN3, SPIRE2, SPOCK3, SPOPL, SPOUT1, SPRING1, SPSB1, SPSB4, SPTAN1, SPTBN1, SQSTM1, SREK1IP1, SRP72, SRRT, SRSF10, SSBP3, SSH1, SSH3, ST3GAL3, ST3GAL5, ST6GALNAC1, ST6GALNAC6, ST7, ST7L, STAG1, STAP2, STARD8, STAT1, STAT6, STAU1, STK16, STK32C, STRADA, STRADB, STRAP, STRN4, STX18, STX2, STX3, SUCO, SUGP2, SULF1, SUMF1, SUMF2, SUN1, SUOX, SUPT20H, SUPT5H, SUSD1, SVBP, SYNCRIP, SYNGR1, SYNJ2BP-COX16, SYNPO, SYNRG, SYT15B, SZRD1, TAF1C, TAF1D, TAF2, TAF5L, TAF6, TAOK2, TARDBP, TASOR, TASOR2, TATDN2, TATDN3, TBC1D13, TBC1D19, TBC1D2, TBC1D23, TBC1D31, TBC1D32, TBC1D5, TBC1D7, TBC1D9B, TBCE, TBCEL, TBCK, TBL1X, TBL1XR1, TCAIM, TCEA1, TCEAL4, TCTN2, TCTN3, TDP1, TDRD3, TDRKH, TEDC2, TENM2, TEPSIN, TERF2, TES, TEX30, TFAM, TFCP2, TFE3, TFPI, TGFBR2, TGOLN2, THAP5, THEM4, THOC5, THRA, THUMPD1, THUMPD3, TIA1, TIAL1, TIMM50, TIMM8B, TIMM9, TINF2, TJP1, TJP2, TLCD3B, TLCD5, TLL1, TM2D2, TM4SF19, TM9SF1, TMBIM4, TMCC1, TMED4, TMED5, TMEM11, TMEM116, TMEM120A, TMEM126B, TMEM128, TMEM130, TMEM131, TMEM135, TMEM139, TMEM14B, TMEM161B, TMEM167A, TMEM168, TMEM170A, TMEM175, TMEM177, TMEM18, TMEM182, TMEM184C, TMEM201, TMEM205, TMEM237, TMEM248, TMEM259, TMEM38A, TMEM39B, TMEM41B, TMEM50B, TMEM52B, TMEM62, TMEM67, TMEM69, TMEM8B, TMEM91, TMEM9B, TMPO, TMSB15A, TMTC3, TMUB2, TMX3, TNFRSF10B, TNIP1, TNIP2, TNK1, TNNT2, TNRC6B, TNS2, TOE1, TOGARAM1, TOLLIP, TOM1, TOM1L1, TOMM20, TOMM40L, TOP6BL, TOPBP1, TP53RK, TPCN2, TPD52L1, TPGS2, TPK1, TPM2, TPM3, TPST1, TRA2A, TRABD2A, TRAF3, TRAFD1, TRAPPC1, TRAPPC12, TRAPPC3, TRAPPC4, TRDMT1, TRERF1, TRIM11, TRIM16, TRIM2, TRIM35, TRIM39, TRIM4, TRIM41, TRIM5, TRIM56, TRIM69, TRIM8, TRIOBP, TRIP10, TRIP12, TRMT112, TRMT44, TRMU, TROAP, TRPC4AP, TRPT1, TSC22D1, TSEN15, TSEN2, TSEN54, TSFM, TSLIG2, TSPAN14, TSPAN17, TSPAN6, TSPAN9, TSPO, TSR1, TSR3, TTBK2, TTC13, TTC17, TTC38, TTC4, TTC8, TTL, TTLL3, TTLL4, TTLL5, TTPAL, TUBB3, TUBD1, TUBG2, TUFT1, TXK, TXNDC9, TXNRD1, TXNRD2, TYW1, TYW3, TYW5, U2AF1, U2AF1L4, UBAC2, UBAP2, UBAP2L, UBE2A, UBE2D4, UBE2H, UBE2K, UBE2Q2, UBE3A, UBE3B, UBIAD1, UBL7, UBN1, UBOX5, UBQLN1, UBR5, UBR7, UBXN2A, UCHL5, UFC1, UFD1, UFM1, UGGT2, UIMC1, ULBP3, UMAD1, UMPS, UNK, UQCC1, UQCR10, USE1, USF2, USF3, USP16, USP19, USP28, USP33, USP40, USP45, USP54, USP6NL, UTP15, UTP4, VAMP1, VAMP3, VAMP7, VANGL1, VAPB, VCAN, VCF1, VCF2, VCP, VEZT, VGLL4, VIPR1, VKORC1L1, VMA21, VPS26C, VPS28, VPS29, VPS35L, VPS37A, VPS41, VPS8, VRK3, VWA8, WAC, WARS1, WARS2, WASHC5, WDR19, WDR20, WDR33, WDR4, WDR41, WDR59, WDR7, WDR74, WDR81, WDR83, WDSUB1, WHAMM, WHRN, WWC3, WWOX, WWP2, XPO1, XRCC3, YAP1, YBX3, YDJC, YIPF1, YIPF2, YJU2B, YME1L1, YPEL5, YTHDC1, YWHAB, YY1AP1, ZBTB3, ZBTB40, ZBTB43, ZBTB49, ZBTB7B, ZC3H11A, ZC3H13, ZC3H14, ZC3H18, ZC3H6, ZCCHC10, ZCCHC8, ZDBF2, ZDHHC11, ZDHHC14, ZDHHC16, ZDHHC3, ZDHHC4, ZEB2, ZFAND1, ZFAND3, ZFP41, ZFX, ZFYVE19, ZFYVE26, ZFYVE27, ZFYVE28, ZGRF1, ZMIZ1, ZMYM3, ZMYM4, ZMYM5, ZMYND11, ZMYND15, ZMYND8, ZNF10, ZNF107, ZNF133, ZNF138, ZNF174, ZNF185, ZNF189, ZNF195, ZNF2, ZNF205, ZNF207, ZNF211, ZNF225, ZNF226, ZNF227, ZNF248, ZNF251, ZNF268, ZNF274, ZNF28, ZNF280C, ZNF286A, ZNF302, ZNF317, ZNF322, ZNF333, ZNF410, ZNF418, ZNF451, ZNF468, ZNF48, ZNF484, ZNF493, ZNF512, ZNF518A, ZNF519, ZNF526, ZNF544, ZNF548, ZNF549, ZNF552, ZNF555, ZNF559, ZNF561, ZNF562, ZNF576, ZNF577, ZNF584, ZNF594, ZNF606, ZNF608, ZNF611, ZNF615, ZNF623, ZNF638, ZNF644, ZNF649, ZNF655, ZNF681, ZNF688, ZNF691, ZNF692, ZNF706, ZNF707, ZNF714, ZNF718, ZNF738, ZNF74, ZNF740, ZNF75A, ZNF76, ZNF768, ZNF821, ZNF836, ZNF844, ZNF862, ZNG1B, ZNG1F, ZRANB2, ZSCAN2, ZSCAN25, ZSCAN29, ZSCAN31, ZSWIM8, ZWINT, ZXDC, ZZEF1, ZZZ3
